Paper: PMC11864144
Gene lists read by software from the paper's tables and supplementary files (Rummagene). Names were converted to human gene symbols, whatever the organism studied; row order is not kept.

Column: mmc1.pdf-0-0; mmc2.pdf-10-0
Genes (40): CLDN8, MACC1, CLDN3, CLDN4, CCDC195, CRHBP, NPY, SYNE4, C1orf210, RASSF6, HHLA1, PLPP2, RPH3AL, CLDN9, LMX1A, MUC15, OC90, NNMT, PRSS8, CRB3, CLDN6, CA2, CLDN7, LRTM2, LRP2, SPX, OTOGL, FMO2, KRT14, ATP13A5, GPHA2, SPATA16, TMEM125, AP1M2, PRSS22, ALDH1A1, RGL3, KRT17, GRHL2, S100A14

Column: mmc1.pdf-0-1; mmc2.pdf-10-1
Genes (46): CD248, TWIST1, SFRP2, OGN, SGCZ, LOX, TBX15, CYP1B1, PLAAT4, CACNA1G, GDF10, PCSK9, MME, CPED1, EGFL6, CCDC178, ITGBL1, COL1A1, ELN, PRSS35, COL13A1, HIC1, COLEC12, ANGPT1, PRDM6, PRRX2, PRRX1, CREB3L1, FAP, MAB21L2, SPOCK3, TGFBI, PDGFRA, COL3A1, ITGA11, LUM, INHBA, OLFML1, CCBE1, FMO1, OLFML3, TMEM26, ASPN, CTSK, COL6A3, COL24A1

Column: mmc1.pdf-0-2; mmc2.pdf-10-2
Genes (37): FABP7, CXCR4, ERBB4, IFITM1, GRIK1, GRIN2A, SEMA5B, WSCD1, ZMAT4, KCNQ3, PAX3, KIT, PRTG, PDLIM3, MASP1, NCKAP5, SPON1, HES5, GRM3, CALB1, PXDNL, FAM181B, FAM107A, SCN1A, RFX4, VMO1, SALL3, SLC1A3, SOX2, MYBPC1, PPARGC1A, FUT9, RGS20, HS3ST2, SPARCL1, FRZB, LRP4

Column: mmc1.pdf-0-3; mmc2.pdf-10-3
Genes (36): EDNRB, GFRA3, SPATA22, SLITRK2, GPR17, ST6GALNAC2, COL19A1, COL5A3, INSC, ITGA1, HSPB2, CDH19, COL20A1, RXRG, APOA1, ASPA, GASK1B, ACSBG1, SLC35F1, CAV1, BCHE, BCAN, RELN, ZNF804B, ARHGAP15, CAPN3, MMP17, ITGA4, EGFL8, FOXD3, SLC15A3, PLAAT3, OLFML2A, CRYAB, SCN7A, DHH

Column: mmc1.pdf-0-4; mmc2.pdf-10-4
Genes (46): KLF2, ACAN, FIBIN, RUNX3, PAPSS2, C1QTNF3, HNMT, ITIH6, B3GNT7, SOD3, WNK4, ITGA10, ENPP1, SERPINA3, TRIM47, SCIN, CSPG4, CLEC18A, MCOLN2, GALNT5, EPYC, FMOD, COL2A1, PPP1R1B, SUSD5, CST1, FGFBP2, COL9A1, HAPLN1, MATN4, NINJ2, GRP, RBP4, PRELP, CSGALNACT1, SNORC, MATN1, NRK, WFDC1, TNFRSF11B, KCNQ5, MATN3, CHAD, UCMA, TREH, COL11A2

Column: mmc1.pdf-0-5; mmc2.pdf-10-5
Genes (50): SACK1D, CDCA3, PIMREG, MXD3, PIF1, TOP2A, CDCA8, H1-5, BUB1, NUF2, CENPF, ESPL1, KIF18B, AURKB, NEIL3, TPX2, KIF20A, MKI67, CENPE, CDKN3, KIF23, UBE2C, KIF2C, KIF14, CDC20, CDCA2, PLK1, CEP55, DEPDC1, HMMR, KIFC1, CENPA, TTK, DLGAP5, H3C2, CCNB1, H3C8, HJURP, CKAP2L, CDK1, KIF4A, APOLD1, ASPM, CDKN2C, NDC80, NEK2, AURKA, GTSE1, CCNA2, NUSAP1

Column: mmc1.pdf-0-6; mmc2.pdf-10-6
Genes (41): PRDM8, LRRC53, NEUROD1, PPP1R17, NEUROD2, POU4F1, INSM2, SUSD2, ST18, ANK1, NPFFR2, XKR7, TLX2, NTRK1, INSM1, SLC17A7, KCNK3, KCNJ6, NHLH1, ANKFN1, PPP1R27, ABCC9, CERKL, ISL1, NPPA, FRMPD1, KIF19, MYH8, CHRNA1, SSTR2, CCER2, THSD7B, DRGX, AGBL1, SEZ6L, EYS, HCN1, SHD, CACNG5, PPM1E, SHOX2

Column: mmc1.pdf-0-7; mmc2.pdf-10-7
Genes (41): ARHGDIG, SLC17A6, UNCX, CAMK2N2, POU3F1, SCN2A, SHOX, RAB3C, POU3F2, HECW1, KLHL1, SNAP91, ADCYAP1, MYT1L, SLC1A2, INA, STMN4, CHD5, GDAP1L1, STMN2, DSCAM, CALB2, NCAN, LHX9, TTC9B, POU3F4, ACTL6B, NRSN1, LHX2, LMO1, SCG2, SYT5, STXBP5L, SYT4, MAB21L1, SCRT2, PTPN5, SCRT1, NSG2, NYAP2, GAD2

Column: mmc1.pdf-1-0; mmc2.pdf-11-0
Genes (36): ARHGAP15, SLC35F1, GFRA3, COL5A3, MMP17, APOA1, VGLL3, CRYAB, SCN7A, CDH19, COL20A1, COL19A1, OLFML2A, ST6GALNAC2, PLAAT3, RXRG, GASK1B, ITGA1, BCAN, INSC, EGFL8, EDNRB, SPATA22, ASPA, CAV1, CAV2, DHH, GPR17, RELN, ABCA8, ITGA4, FOXD3, SLITRK2, ZNF804B, HSPB2, CAPN3

Column: mmc1.pdf-1-1; mmc2.pdf-11-1
Genes (45): INHBA, PRRX2, TBX15, PRSS35, CLMP, MME, CPED1, COL21A1, TWIST1, TGFBI, CYP1B1, HSPA12B, LOX, PRDM6, FMO1, TMEM26, SFRP2, PI15, CACNA1G, PCSK9, PRRX1, CTSK, OLFML3, SPOCK3, ITGA11, COL6A3, EGFL6, CCBE1, SGCZ, PDGFRA, ASPN, PLAAT4, COLEC12, ANGPT1, LUM, CCDC178, OGN, MAB21L2, COL24A1, ITGBL1, OLFML1, ALX4, GDF10, COL3A1, HIC1

Column: mmc1.pdf-1-2; mmc2.pdf-11-2
Genes (44): CLDN7, AP1M2, RGL3, NPY, MAL2, ELF3, MARVELD3, CLDN4, LRTM2, IRF6, MUC15, LLGL2, BMP3, FMO2, GRHL2, RASSF6, RAB25, GPC5, CLDN8, CLDN3, PRSS8, HPN, SYNE4, ST14, MACC1, PRSS22, GPHA2, PKP3, LARGE2, KDF1, CLDN9, KRT19, SPX, CLDN6, OC90, EPCAM, CRB3, PLPP2, C1orf210, TMEM125, SPINT1, RBBP8NL, ELF5, S100A14

Column: mmc1.pdf-1-3; mmc2.pdf-11-3
Genes (39): SGSM1, SYN2, CSPG5, CA10, EPHA6, SCN1A, FUT9, RFX4, ERBB4, CALB1, CDON, FGF17, ALOX15, MYBPC1, GRIN2A, KIT, KCNIP4, SEMA5B, ISM1, HS3ST2, SLC1A3, VIPR2, DOC2B, TNFRSF19, HMX3, VMO1, PPARGC1A, GRIK1, BRIP1, CNTN5, WIF1, SLCO5A1, SALL3, TMEM132D, RGS20, NOG, KCNQ3, RIC3, GRM3

Column: mmc1.pdf-1-4; mmc2.pdf-11-4
Genes (44): XKR7, NPFFR2, RPS6KL1, NEUROD2, ATP1A3, NHLH1, SVOP, CNR1, P2RX3, ELAVL4, SLC17A7, ATCAY, PPP1R27, MYH8, PPP1R17, THSD7B, EYS, HCN1, DRGX, LRRC53, CACNG2, UNCX, POU4F1, MYT1L, SHOX2, ST18, SLC17A6, INSM1, INSM2, ANKFN1, SEZ6L, NSG2, CHST8, CACNG5, SCRT1, NEUROD1, STMN2, PRDM8, AGBL1, STMN4, ELAVL3, SRRM3, NHLH2, SRRM4

Column: mmc1.pdf-1-5; mmc2.pdf-11-5
Genes (50): TTK, KIF11, KIF23, TOP2A, SKA1, CDCA3, SACK1D, CDK1, MKI67, H1-5, BUB1, MXD3, TPX2, PIF1, NEIL3, CKAP2L, GTSE1, CEP55, PBK, PLK1, NDC80, IQGAP3, CDKN2C, ASPM, CCNB1, KIF18B, NEK2, DLGAP5, KIF20A, PIMREG, KIFC1, ESPL1, CDCA8, DEPDC1, CDCA2, CCNA2, E2F8, BUB1B, CENPE, CDC25C, AURKB, H2AC14, UBE2C, KIF2C, KIF14, HJURP, CDC20, NUSAP1, H3C2, AURKA

Column: mmc1.pdf-1-6; mmc2.pdf-11-6
Genes (47): KCNQ5, CHAD, ITIH6, SNORC, GALNT5, SUSD5, RBPJL, FIBIN, SCIN, MCOLN2, COL2A1, FGFBP2, UCMA, HAPLN1, HNMT, TNFRSF11B, GRP, TREH, CLEC18A, PAPSS2, MATN4, NINJ2, CSPG4, EPYC, WNK4, ITGA10, WFDC1, COL11A2, DUSP2, ENPP1, SFRP5, TRIM47, B3GNT7, SOD3, KLF2, C1QTNF3, PRELP, CNMD, NRK, MATN1, MATN3, CSGALNACT1, PPP1R1B, FBLN7, ACAN, RUNX3, COL9A1

Column: mmc1.pdf-2-0; mmc2.pdf-12-0
Genes (46): MYO6, IRX2, MID1, GRHL2, CLDN14, SYNE2, NLGN1, PAX2, CLDN4, DPP10, CLDN3, SPX, CLDN6, IMMP2L, CCN2, CCSER1, PPP2R2B, OTOGL, ATP2B1, ALDH1A1, EPHB1, LTBP1, S100A1, SNTB1, GPC5, LMX1A, LURAP1L, EYA4, ADGRL3, IQCJ-SCHIP1, EPHA6, WFDC2, KRT8, KRT19, SPATA13, DCLK1, EPHA7, TBX3, KCNIP4, DACH1, LRP2, FBXO2, NPY, EPCAM, OC90, ISG15

Column: mmc1.pdf-2-1; mmc2.pdf-12-1
Genes (49): TWIST1, CDC42EP5, COL1A1, LUM, FLRT2, CRYM, ASPN, ALCAM, COL3A1, COLEC12, DYNC1I1, GMDS, ERG, EDNRA, MGP, SPOCK3, CYP1B1, BNC2, BICC1, RUNX2, TPM2, PTN, CLMP, IL11RA, COL12A1, CDK14, PCOLCE, GAS2, SGCZ, EMP3, ARHGAP28, CDH11, COL5A2, SFRP2, POSTN, PRRX2, OGN, CRABP1, COL6A2, EGFL6, COL1A2, VCAN, MECOM, DCN, CSRP2, PRRX1, CPED1, LGALS1, COL6A3

Column: mmc1.pdf-2-2; mmc2.pdf-12-2
Genes (49): SULT1E1, ERBB4, LRFN5, IFI44L, MYBPC1, CDON, CALB1, TBX1, PPP3CA, CADM2, TMEM132D, TRPM3, TNFRSF19, KRT8, XKR4, PDE4B, S100A11, MPPED2, ROBO2, ADAMTS1, KCNQ3, RALYL, SEMA3E, EYA4, FAT3, IGFBP5, SNTB1, EPHA6, GRIN2A, KRT19, DSC2, WFDC2, CCSER1, ROBO1, KRT18, ADAMTSL1, ZBTB20, VMO1, HS3ST2, TOX, SPOCK1, VAV3, CNTN5, SLCO5A1, TGFB2, IL1RAPL1, HDAC9, PDGFC, GRIK1

Column: mmc1.pdf-2-3; mmc2.pdf-12-3
Genes (50): FOS, COL11A1, COL2A1, ID1, ACAN, MGP, PPIC, LAMA4, MATN1, NFATC2, STK26, S100A1, KLF2, COL27A1, SERPINA3, CSGALNACT1, MIA, CNMD, EPYC, LGALS3, GPC3, SORBS2, ANXA5, FIBIN, DLK1, MEST, COL11A2, SERPINH1, COL9A1, JUNB, SNAI2, WWP2, SH3KBP1, C1QTNF3, KCNQ5, TSPO, XYLT1, S100B, PMP22, SAMD4A, COL9A3, IER3, COL9A2, RRBP1, SNORC, MATN4, PAPSS2, CPE, CHST11, HAPLN1

Column: mmc1.pdf-2-4; mmc2.pdf-12-4
Genes (49): SPC25, PRC1, H2AZ1, MKI67, RRM2, CDK1, DIAPH3, UBE2T, DUT, SMC4, CENPW, H3C4, H1-5, CKS2, TUBA1B, MAD2L1, ASPM, CCNB2, TMPO, PCLAF, TOP2A, SMC2, CDC20, BIRC5, H1-1, H1-2, TYMS, H4C3, TUBB4B, DLGAP5, HMGN2, PTTG1, H1-3, UBE2C, CENPE, UBE2S, KPNA2, ARL6IP1, HMGB2, CKAP2, CENPK, TPX2, H2AX, CKS1B, HMGB1, NUSAP1, CCNB1, CENPF, KIF11

Column: mmc1.pdf-2-5; mmc2.pdf-12-5
Genes (49): SORCS1, DGKB, IGFBP5, COL18A1, PLS3, INPP4B, GRIK2, ENOX1, EDNRB, EGFL8, COL5A2, S100B, ZNF804B, SEMA3C, MEF2C, PTPRZ1, HEY1, MDGA2, IL1RAPL2, PTPRJ, MOXD1, CDH19, SLC35F1, PMEPA1, PLAT, A2M, CRYAB, ITGA1, FTL, MPZ, S100A6, ARPC1B, KCNH8, DST, CADM1, FN1, RIMS2, TIMP3, TGFBR2, OLFML2A, ZEB2, DLGAP1, AP1S2, S100A10, COL19A1, PLP1, RBMS3, NCAM2, STARD13

Column: mmc1.pdf-2-6; mmc2.pdf-12-6
Genes (42): FABP5, PEG10, NPAS3, HES5, WLS, ATP1A2, NAV2, S100B, NTRK2, ID4, IFITM1, CDH2, ERBB4, SLC1A3, GREB1L, IFITM3, METRN, ADGRV1, SERPINE2, QKI, PAX3, GPM6B, RFX4, NR2F1, CCN2, MT2A, PTPRZ1, NCKAP5, PON2, IFITM2, SCRG1, LHFPL6, FRZB, CKB, HES6, FABP7, LRRC4C, DCC, SPARCL1, PTN, TTYH1, GPM6A

Column: mmc1.pdf-2-7; mmc2.pdf-12-7
Genes (48): TFAP2B, NOVA1, GNG3, GPM6A, NCAM1, CTNNA2, RUNX1T1, MAP2, BEX1, TUBB2B, UCHL1, TAGLN3, ELAVL3, GAP43, NRG3, AKAP6, ANK2, NSG2, NALF1, TUBA1A, DCX, CRMP1, JPT1, MLLT11, SOX4, PCSK1N, STMN4, CTNND2, BASP1, ROBO1, CKB, STMN2, PKIA, PBX3, TUBB2A, NRXN1, NNAT, DCC, MAP1B, THSD7A, EBF3, PTPRN2, CACNA2D1, STMN1, TUBB3, RTN1, KIF5C, MYT1L

Column: mmc1.pdf-2-8; mmc2.pdf-12-8
Genes (49): EYA2, HES6, BASP1, TUBB3, SRRM4, BICD1, KLHL32, CACNA1A, KALRN, NEUROD1, RYR3, PCDH9, NAV2, GRIK2, NRXN1, KHDRBS2, AFAP1, CALM1, STMN2, ISL1, MAP1B, ELAVL4, SYT1, NHLH1, EYS, KCNB2, CADM1, GAP43, RBFOX1, PPM1E, ANKS1B, KCNJ6, AGBL1, ANKFN1, FGF13, GRID2, HCN1, ANK2, PPP1R14A, C11orf96, TAGLN3, TUBA1A, CRACD, MARK1, PEX5L, GKAP1, THSD7B, PPP1R17, SDK1
